Gene lists read by software from the paper's tables and supplementary files (Rummagene). Names were converted to human gene symbols, whatever the organism studied; row order is not kept.

Genes (218): VEGFA, PTGS2, MSI2, LMNA, ATF4, CASP7, SPP1, BAG3, MSX1, AGT, ANXA5, ENPP2, ACVRL1, KL, VDR, GSN, GGCX, CDKN2A, TGFB2, PSEN1, LBR, HIF1A, TLR4, FN1, ACVR1, PLAT, COL4A1, JUN, APOA1, STAT1, PIK3CB, NFE2L2, TCF7L2, PIK3CG, BMP4, DNMT1, NKX2-5, HMGB1, IL6, AKT1, FBXO3, JAG1, HNF4A, PTMA, MAPK3, MAP2K1, PDGFA, RIGI, TNNI3, DNM1L, PSAP, WNT16, ENTPD5, APPL1, F3, MET, TGIF1, ENPP1, TGFB3, NT5E, SLC2A1, LRP6, SRF, CSNK2A2, RHOA, PAPPA, GAS6, BMP2, SDC4, KNG1, NOG, STAT6, MAPK14, HGF, KLF4, VTN, IL1B, BMPR2, SIRT1, DCN, CTNNB1, BMP6, CRP, APP, CST3, CCN2, SPARC, GBA1, MGP, AXL, PRKAA1, CYBA, SERPINE1, RGS2, CCL2, C3, ALDH2, SMAD1, HSPG2, EIF2AK2, IRS1, FGB, SLC20A1, CALU, LDLRAP1, TGM2, TNFSF12, PTK2, GHR, MAX, MMP3, ICAM1, MYOCD, EBP, TNF, CTSK, WNT5A, MEN1, CAT, RBPJ, SRC, MTOR, ADIPOR1, MAPK8, TNFRSF12A, CTSD, BMPR1B, ENG, PDGFRB, SOX9, CASP3, LDLR, PTHLH, KLF5, FGF2, GFAP, SFTPD, MMP2, MUC1, HDAC4, BSG, TAGLN, ATXN3, TERT, CSF1, NR1H2, HSPA4, SMAD6, NQO1, TICAM1, SOST, TRIM24, NOTCH3, PRSS1, KLF6, SMAD5, RUNX2, SLC20A2, HHEX, KCNQ3, CEBPB, PRKCA, TGFB1, COG2, NAMPT, CTSB, MAPK1, DKK1, CCN1, PLAUR, CSAD, PPARG, DDR2, CD44, DDIT3, IGF1R, IFT88, CAPN1, NEDD4, OCLN, ADAM17, F13A1, NRG1, MMP1, KEAP1, THBS1, CCN5, FTO, ELN, GLA, BMPR1A, CDKN1A, RHOD, MYC, P4HB, COMP, IGF1, PTX3, WDR33, MMP14, HSPA1A, TLR3, VKORC1, LGALS3, ATP2B1, EFEMP2, MSX2, SF3A1, IGF2, NFKB1, AP1S2, ANXA1, BMP1, ERBB2, PRKAB1, SLC1A1, WNT1, CFTR
Column: FSB2-34-11087-s004.xlsx-Calcificasome-Gene; FSB2-34-11087-s003.xlsx-Sheet1-Calcificasome_n_218
Caption: well as the pure calcificasome defined as the LCC of the calcificasome‐specific genes (Figure **2**)  Supplementary Material  Click here for additional data file

Genes (90): IL6, MTOR, PRKCA, F13A1, ERBB2, PIK3CB, MMP2, TERT, THBS1, CASP7, TGFB2, SFTPD, SRC, IGF1, PSEN1, RHOA, COL4A1, IGF1R, CDKN2A, PRSS1, FGB, NR1H2, STAT1, MMP1, HNF4A, PTGS2, IRS1, NFE2L2, FN1, FTO, HGF, HSPA1A, APP, ENPP1, CYBA, RIGI, PLAT, SIRT1, MAPK1, TLR3, ALDH2, SPARC, NAMPT, ADAM17, VEGFA, HIF1A, MUC1, APPL1, PTK2, HMGB1, LGALS3, ELN, CTNNB1, CCL2, TNF, F3, BMP2, ADIPOR1, SERPINE1, CSF1, APOA1, FGF2, CASP3, CRP, KL, CAT, HSPA4, MMP14, PIK3CG, MAPK14, NFKB1, IL1B, COG2, CDKN1A, MAPK8, TGFB1, TLR4, PTX3, CFTR, MMP3, PRKAA1, TCF7L2, AKT1, STAT6, SPP1, IGF2, NQO1, VDR, PPARG, VTN
Column: FSB2-34-11087-s004.xlsx-Inflammo_calcificasome-Gene
Caption: well as the pure calcificasome defined as the LCC of the calcificasome‐specific genes (Figure **2**)  Supplementary Material  Click here for additional data file

Genes (28): TCF7L2, CDKN1A, IL1B, PPARG, ACVRL1, AKT1, CTNNB1, TNF, SERPINE1, SPARC, TGFB3, CCL2, CCN2, STAT1, CTSB, TGFB1, VDR, MUC1, PTGS2, PTK2, TERT, CFTR, MMP2, NFE2L2, TGFB2, MMP1, VEGFA, MMP3
Column: FSB2-34-11087-s004.xlsx-Fibro_calcificasome-Gene
Caption: well as the pure calcificasome defined as the LCC of the calcificasome‐specific genes (Figure **2**)  Supplementary Material  Click here for additional data file

Genes (21): PPARG, TGFB1, AGT, MMP1, KNG1, TNF, IL1B, SIRT1, MMP3, THBS1, NFKB1, CCL2, PTGS2, NQO1, PLAT, VEGFA, SERPINE1, MMP2, VTN, VDR, NFE2L2
Column: FSB2-34-11087-s004.xlsx-Thrombo_calcificasome-Gene
Caption: well as the pure calcificasome defined as the LCC of the calcificasome‐specific genes (Figure **2**)  Supplementary Material  Click here for additional data file

Genes (71): NOTCH3, TGIF1, TGM2, SLC2A1, KLF6, EIF2AK2, JAG1, LBR, SOX9, HDAC4, PTMA, WNT5A, ACVR1, ATP2B1, CD44, WNT16, ATF4, MYOCD, PSAP, KLF5, DDIT3, EFEMP2, IFT88, CSAD, KLF4, BMPR1A, ENG, MAX, MAPK3, CST3, GBA1, TNFSF12, NEDD4, RHOD, BMP4, BMPR2, CEBPB, MSX2, SMAD5, OCLN, WNT1, CTSD, SRF, SLC20A1, MAP2K1, BAG3, TRIM24, JUN, NKX2-5, ANXA1, DKK1, RUNX2, SMAD1, MSX1, GHR, BMPR1B, SOST, TNFRSF12A, HHEX, SMAD6, MYC, ENPP2, NOG, BMP6, LRP6, KEAP1, CSNK2A2, PDGFRB, DNM1L, RBPJ, SLC20A2
Column: FSB2-34-11087-s004.xlsx-Pure_calcificasome-Gene
Caption: well as the pure calcificasome defined as the LCC of the calcificasome‐specific genes (Figure **2**)  Supplementary Material  Click here for additional data file

Genes (477): TCF21, GREM1, DHFR, EFEMP2, ACP3, SCT, PTMA, GLA, BMPR2, ACSL3, ELANE, MEN1, CA1, MTHFR, DCN, CEBPA, CDKN3, TNFRSF11A, SPP1, CCR2, BAG3, TCF7L2, CASR, C1QTNF3, CETP, ACE, NOTCH3, AXL, ATF4, SHBG, NR1I3, SMAD1, GPNMB, ITLN1, RAMP3, NPPC, FABP4, SF3A1, BMPER, PGR, DNM1L, SLC1A1, FBXO3, SLC20A2, WNT3, HP, APOH, APOA1, DLX5, MTOR, LPA, CEBPB, SERPINE1, ADM, CYBA, MSI2, ESR2, ADM2, PDK4, RAC2, TGFB1, PCSK9, ALPP, S100A12, SLPI, EDN1, SFN, CCDC157, CAPS2, GC, ABCG5, EMP1, ABCC6, CTSK, TGFB3, LBR, RETN, VWF, TLR6, PTGS2, IFIH1, PHEX, GPX1, SIRT1, KNG1, OSM, CSNK2A2, ACVRL1, CACNA1E, ADAMTS7, CASP7, EBP, CD44, PLA2G7, WNT1, SRF, CRP, PDGFRB, CHI3L1, PTX3, AKT1, NFKB1, SDC4, APP, UGT1A8, NAMPT, BMP7, IL4, CYBB, MROH5, DES, SPARC, ACVR2B, NT5E, ABCG8, LGALS3, COMP, ZMPSTE24, STAT1, NKX2-5, JAG1, CA4, PTK2, SPINK1, MAPK14, ZNF383, NLRP3, PDGFB, SERPINA12, AGER, NR1H2, APLN, GALNT3, TWIST2, CDKN2A, IFNG, GGT1, CD40LG, MSX2, BMP4, MAPK10, CST3, SST, ALPL, STEAP1, MMP14, PIK3CB, MYC, CDKN1A, P4HB, F3, IGF2BP2, CDKN2B, INHA, PRICKLE2, DDIT3, UBIAD1, IBSP, MAPK3, CAPN1, PTH, CYP11B2, CDH9, UGT1A7, CA2, KCNQ3, ENPP1, ANGPT2, ABCA4, KCNK13, LYSMD4, SLC2A13, CA9, GDF2, CD36, APOC3, SUPT20H, IRS1, TGM2, SORCS2, SORT1, TNFSF10, TLR3, HGF, UMOD, HHEX, CFTR, APPL1, MAPK1, TRIM24, HSPG2, MMP1, PHOSPHO1, POU1F1, ESR1, AP1S2, TFAP2A, CALU, PTH1R, RIT2, TNXB, TREM2, INS, FGF23, HMGB1, KEAP1, SPATA6L, CXADR, CSN1S1, NEDD4, MSX1, ALDH2, RBPJ, F2, CTNS, WNT7A, ERBB2, GAS6, HGD, TGIF1, CACNA2D3, JAM3, AR, REG1A, SEMA6D, TSBP1, CALCRL, MSTN, S100B, FGB, UGT1A4, ACTC1, ANXA1, ALDH8A1, ENTPD7, SMAD6, PDGFA, SELENOS, CSF1, PLAUR, CCN5, AHSG, CCL27, SLC30A8, UGT1A3, TLR2, TERT, KLF6, KL, IL2RA, HNF4A, B2M, SP7, OLR1, PRSS1, BMP6, UGT1A6, EPHX2, MPO, GATA5, SMAD5, CIB2, HIF1A, MGP, TNFRSF11B, CTRC, EIF2AK2, NPR2, IGF2, COL10A1, CCN1, AGBL1, APOC2, PTHLH, HSPA1A, PRL, FBXO15, CA11, MMP2, GSN, LEP, MAPK8, SUCLG1, PIK3CG, LPL, AGT, ADAM17, CCL11, PON1, ALB, PSEN2, NOS1, UGT1A9, MEPE, NPPB, KLF5, PDLIM3, TGFB2, JUN, BMPR1A, SOST, CALB1, ACP5, MMP13, TNFSF11, CYP24A1, ATXN3, RHOA, SMAD9, TLR4, UGT1A1, CSAD, EEF1E1, MYOCD, SORL1, SLC2A1, F12, KLF4, PSAP, NOS3, HSPA4, ELN, WDR33, MAPT, NQO1, MUC1, CARS1, RUNX2, CNMD, ENG, THBD, CAT, ADIPOR1, GBA1, EXTL2, UGT1A10, CD40, SOX9, SAMHD1, CCN2, FN1, CCL2, C5AR1, MMP3, NCF1, DNMT1, VEGFA, NELL1, ALK, FGF2, IFT88, EPHA4, STAT6, FTO, LDLRAP1, COL4A1, SNCA, IL1B, BSG, SMPD2, CASP3, QDPR, MAP2K1, COL2A1, IL24, MAX, OCLN, PTGDS, UCMA, IPMK, ADIPOQ, SLC20A1, PHACTR1, CALCA, SELE, RAMP2, BMPR1B, IGF1, IGF1R, SLC34A1, WNT16, NRG1, CA12, DMP1, TNFSF12, NFE2L2, CD84, APOB, PRKAA1, CTSD, LRP6, ESRRG, SFTPD, ICAM1, KRT13, SPATA7, LARGE1, PLD5, PRKCA, ITGA8, ANGPTL4, F13A1, PPARG, ARMH3, SRC, CXCL8, MET, ANKH, TYROBP, PTPN6, APOE, BGLAP, HDAC4, CCN4, ATP2B1, KCNJ11, ERBB4, BMP1, DDR2, THBS1, GHR, RGS2, FGF3, ENPP2, RHOD, TNNT2, CTNNB1, RYR3, LDLR, GGCX, TNFRSF12A, IL10, CTSB, SELP, TNNI3, RIGI, IL6, ZFPM2, CYP27B1, PAPPA, TREX1, CDKAL1, PRKAB1, VDR, BMP2, VKORC1, UGT1A5, F8, NOTCH1, VTN, ADH1B, TAGLN, LMNA, ALPG, NOX1, CCR5, GFAP, CORT, SOX6, ENTPD5, MBL2, PSEN1, COG2, NOG, WNT5A, LEF1, APOA4, PLAT, TICAM1, TNF, DKK1, TG, C3, ACVR1, ANXA5, GRIN3A, NR3C2
Column: FSB2-34-11087-s003.xlsx-Sheet1-Seeds_n_505
Caption: We obtained 330 seed genes from Human GeneCards (http://www.genecards.org, accessed at Dec 27, 20**1**)  Supplementary Material  Click here for additional data file

Genes (279): PSEN1, MEN1, SPP1, IL6, B2M, PTGDS, APOA1, NELL1, MMP2, OCLN, ATP2B1, PTGS2, CA9, LBR, LDLRAP1, LGALS3, LMNA, PSAP, WDR33, ENG, TGM2, SUCLG1, CTSD, NRG1, GPX1, MSI2, CSAD, KNG1, JUN, HNF4A, TLR3, DDR2, CTSB, TAGLN, CALCRL, HSPA1A, TNFRSF11B, RIT2, HGF, ACVRL1, NQO1, PTMA, ADM, COMP, GGCX, IGF1R, FN1, MAPK8, P4HB, KCNQ3, IFT88, CDKN2A, DNM1L, RHOD, WNT1, AP1S2, TRIM24, PIK3CB, BMP2, FGF2, LRP6, JAM3, HIF1A, EMP1, COG2, UBIAD1, SLC2A1, MGP, ANXA1, MMP3, SMAD5, MMP14, VTN, TNFSF12, NFKB1, ANGPTL4, EDN1, SF3A1, AXL, THBS1, CACNA2D3, IGF2BP2, NPR2, TWIST2, GLA, CDKN2B, ZMPSTE24, RBPJ, EEF1E1, NEDD4, BAG3, VWF, BMPR2, TICAM1, IGF1, CARS1, BMP6, ACVR1, PTX3, DDIT3, SMPD2, ALDH2, JAG1, EIF2AK2, SRC, SRF, FBXO3, ERBB2, CAPN1, RGS2, CHI3L1, CDKAL1, MAPK3, PPARG, MET, ZFPM2, ENTPD7, WNT5A, GSN, FGB, HSPA4, BMP1, ELN, TGFB1, EBP, CALU, MYC, MTOR, KLF6, PTK2, NR1H2, F13A1, CDKN1A, TFAP2A, PDGFRB, SOX6, MSX1, BSG, FBXO15, SAMHD1, IL24, LDLR, SLC34A1, FTO, PAPPA, ADAM17, PRKAB1, MSX2, RUNX2, C3, SDC4, MAP2K1, SPARC, STAT6, TG, NOG, SIRT1, TCF7L2, BMPR1B, NKX2-5, GAS6, CCL2, TNF, EXTL2, CCN2, ADIPOR1, NAMPT, MMP1, MTHFR, GPNMB, MAX, DHFR, COL4A1, MYOCD, CSNK2A2, F3, CCN5, DNMT1, CCN1, IL1B, TGFB3, ATF4, RAC2, NOTCH3, PLAT, AKT1, ADM2, GREM1, APPL1, SLC20A2, APP, BMP4, WNT16, PTHLH, BMPR1A, SFTPD, TGFB2, NT5E, PDGFA, VDR, VKORC1, NFE2L2, ANXA5, RIGI, SOX9, CTSK, CYP24A1, SMAD1, PRSS1, CAT, PRKAA1, SMAD6, CSF1, HSPG2, MAPK14, CA12, NPPB, KLF5, IRS1, ZNF383, ENPP1, KEAP1, HHEX, PLAUR, ICAM1, SERPINE1, STAT1, DCN, HMGB1, CTNNB1, KL, TYROBP, GATA5, DKK1, GHR, CYBA, VEGFA, SLC20A1, HDAC4, CST3, GRIN3A, PIK3CG, QDPR, IGF2, EFEMP2, ENPP2, APLN, F8, GBA1, PRKCA, MAPK1, CASP3, ACSL3, ALB, TGIF1, ATXN3, CDKN3, ENTPD5, CD44, MUC1, THBD, KLF4, SOST, CRP, CFTR, TLR4, TNFRSF12A, SST, TERT, CEBPB, CASP7, AGT, STEAP1, TNNI3, RHOA, SLC1A1, GFAP, PDLIM3, TREX1
Column: FSB2-34-11087-s003.xlsx-Sheet1-VSMC-expressed_seeds_n_279
Caption: We obtained 330 seed genes from Human GeneCards (http://www.genecards.org, accessed at Dec 27, 20**1**)  Supplementary Material  Click here for additional data file

Genes (783): ADRA2A, CD40LG, IFNGR2, NCF2, NLRP3, PTGER1, RHOC, RB1, TLR9, TNFSF10, BCHE, IL17RA, SERPINC1, MBL2, CASP12, EGFR, CREB1, BRAF, IGF2, TNFRSF11A, VCAM1, MCPH1, IRS2, EGR1, AVPR1A, SMAD3, CPB2, KRAS, TRAF1, CDH3, PRKAG2, ITLN1, NOD2, ZPBP2, LPL, AGPAT1, ATG16L1, TCF7, PRDM1, MAL, LEPR, IL12B, LTF, TERT, CXCR4, NQO1, PON1, SRC, LPA, C5, GHSR, GSTM1, IL7, TBXAS1, OPRM1, C4A, RXRG, ABCB1, CYP2C19, EDN2, TFPI, PSEN1, CAV1, MMP9, NOS1, PPT2, C1QA, CFI, MST1, RUNX1, LRRK2, GHRL, CHRNA3, MSR1, CLEC7A, HLA-G, MPG, HLA-E, NAMPT, FPR1, IKBKB, KIR3DL1, HBA1, DEFA1, PPARG, IRAK4, REL, MTMR3, RAD52, SOD2, CYBB, HLA-DQA1, EDNRA, TGFBR2, HLA-DRB1, BRAP, CDH13, P2RY12, CIITA, CX3CR1, THBS1, TIMP3, ICAM1, IL18RAP, CHRM3, APCS, CYP19A1, MMP1, ALB, LTA, ATG7, F11, MUC1, ITGB3, CCL13, TRAF5, TRAF2, PTPN11, BDNF, AGT, TIMP2, PSMD3, TIRAP, CHRM1, SAA1, NGF, F2, SCGB1A1, ITGA4, PGRMC1, PRKCA, AR, TNFRSF8, CYP2B6, ITGA2, APOE, IL6ST, CYP3A5, TNFSF14, FCGR3A, PLAUR, MDM2, ADAMTS13, MAP3K1, PIK3CA, LTA4H, FTO, HSPA6, IL33, TPM1, HTR3B, COL3A1, PYCARD, STAT3, RXRA, FCRL3, APP, ADAM12, HAVCR2, SFTPD, HTR3A, TAP1, NEIL1, CCL2, IL22, CHI3L1, CDKN1B, TRAF6, NCF1, SOD1, PTGER3, FCGR2B, ITGA1, AKT1, TRAF3IP2, POLR1G, COG2, EP300, EPO, TNFSF11, IGF2R, SCARB1, OGG1, NFKBIB, KDR, TP53, TYK2, CYBA, RIPK1, TLR10, CXCL1, PROS1, UCP2, MTTP, RARB, APOA2, DAO, THBD, SIRT6, CD28, KLRC2, FGG, KLF2, KLRC1, RORA, CDK6, CLU, ADIPOQ, NR1H2, TLR4, AHR, PLA2G4A, RIPK2, TGFB2, HSPA4, IFRD1, IL5, SLC6A4, SOCS3, ERBB2, SERPINA1, INS, IL1R1, IFNAR2, IL16, SPP1, TLR7, IL2, ITGAM, ARG1, PLCB3, IL1A, NTAN1, SELP, ANXA11, DHCR7, ECE1, PROC, ITGB2, NRIP1, MTHFD1, MMP16, TSC2, IL23R, TRADD, FOXO3, FGL1, GSK3B, NR1H3, COL5A1, IRAK2, KIR3DS1, APOL1, KIR2DL3, CARD11, IRF1, NFE2L2, PECAM1, MAP3K7, CD163, ITGA2B, LDLR, NCF4, TIMP1, IL31, PLCG1, FCGR1A, CDKN2B, PRKCQ, DLG5, EPHX1, IL2RB, TNFRSF1B, SUMO4, MMP2, HGF, HSPA2, ACHE, KIR2DS4, CDKN1A, CD58, TREM1, BDKRB2, TIAM1, CFH, PIK3CG, IL17A, TYMS, P2RY2, TAP2, HNF4A, RHOA, KLRK1, NTRK1, CXCL2, ADRB2, CASP8, SYK, APOA1, IL3, CASP7, IL12A, ELN, LIG3, CCL8, NFKB1, IL1RAP, AKT2, FCGR3B, CPT1A, IL22RA2, MTRR, IL33R, HSPA1A, IL13, ABCC2, IRF5, IL10RA, FCGR2A, TOMM40, CCL4, NRP1, CD55, ADAM33, PROZ, PRKCH, IFIH1, CD36, HLA-DRB5, EDNRB, KIDINS220, LGALS3, POMC, JAK2, AVPR1B, STAT5A, HBB, CDK7, MTOR, ITGAV, HLA-DRA, CD46, COL13A1, LEP, NR3C1, PTGER4, KIR2DS1, LRP1, SELL, RIGI, LCN2, PLCB2, NHERF1, DDC, TGFB1, RAD51, ABCA1, PLAU, APOC1, FGA, MMP7, NBN, GCKR, ADAM17, TLR6, MMP8, MEP1A, VIPR1, NOD1, F7, GLI1, PARP1, HNMT, PIK3R1, CDKN2A, ENPP1, SP110, NR1H4, NOTCH4, MAPK11, SELE, CXCL10, PTK2, DUSP1, CTNNB1, F3, CXCL3, MAPK14, MYD88, MERTK, IL12RB1, LRP2, GH1, JAK1, CASP10, TNIP1, UMOD, ADA, GNAQ, PRSS1, DEFA5, MC4R, AVP, HLA-B, CD4, F2R, KIR2DL4, IRF2, RAC2, WWOX, KIR2DL2, PADI4, IL1B, PLG, FCER1A, GC, EGF, TAF1, UBASH3A, CCL26, XRCC1, ARHGAP9, BMP2, TNFRSF1A, CCR1, MASP1, CCHCR1, CXCL11, F13A1, PMS1, MMP12, CR1, IL15, NOS2, IKZF1, ESR2, TOLLIP, CXCR2, MAP3K14, FOXP3, CCL3, FABP4, ALOX5AP, IFNGR1, MPO, MBP, PON3, ALDH2, APOC2, LIG1, TBC1D4, CFTR, SCD, CYP2C9, F2RL3, VDR, IL1RN, CCR2, NFKB2, LY96, PTGES2, CBS, NOS3, TNFSF13, MSH3, MAPK8, NFKBIE, IL12RB2, ADIPOR2, IFNAR1, LIPC, PGRMC2, HP, IKBKE, MMP14, AGER, FLT1, COMT, NLRC5, AHSG, POU2F1, RETN, CETP, DDAH2, HRAS, CSF1, AGTR1, IL10, MTR, ABL2, NPPA, CAD, IRF4, IFNG, ASCL1, ERAP1, SERPINA3, RBM45, CCKAR, PTEN, CD40, HTRA1, HLA-DQB1, SLC40A1, PLAT, TSLP, IL2RA, DUSP2, MS4A2, PROCR, APC, LCAT, FGF1, IL6R, TLR1, MT2A, PGR, NFKBIA, HMGB1, OXTR, LIPE, ADRB1, COL4A2, PLXNA2, CD3E, GAS6, HSPA14, SPARC, KL, CAT, SEMA4D, PTGIS, PPARGC1A, KIR2DS5, EDN3, HIF1A, PDGFB, VIP, ATG5, FASLG, GDF15, FN1, MICA, TGFBR1, CCL5, ADD1, IL38, IL1R2, ARHGEF2, COL1A1, HSPA1B, GNB3, SKIC2, MLXIPL, PDCD1, MMP3, ADIPOR1, CMA1, MYH1, GSTO1, DHFR, MMP13, CARD9, CCR5, GP6, STAT4, NPY, XRCC3, CYP1A2, VEGFB, TLR3, PON2, TF, MEFV, RAD50, SERPINA5, STAT6, ERCC2, CASP9, TSHR, PLCE1, IRF8, LBP, CHRNA5, VTN, CD226, CCR3, ABCG2, SMAD7, PSMA6, ITIH1, IRAK3, COL1A2, NLRC4, PTK2B, HLA-DRB3, SERPINE1, HLA-DPB1, RNASEL, IL11, FGF2, CARD8, CD86, HTR2A, ACACB, IKZF3, KIR3DL2, DSG1, PPARA, LACC1, HFE, ADM, CD81, CCL18, FADS1, RAF1, ADRB3, IL10RB, FCAR, GP1BA, NDN, CHUK, HMOX1, STEAP4, CASP4, HSPA5, TCF7L2, PTX3, DDB2, CBY1, MYLK, CXCL12, GLI2, CASP6, TEK, TGFBR3, IGFBP3, APEX1, XIAP, ERBB3, CXCL9, HSPA1L, ALOX5, AQP4, APOB, TNF, IL7R, STAT1, TNFAIP6, COL4A1, TCN2, CALCA, ANGPT1, MAPK1, CASP3, C9orf72, IL6, IL5RA, PPARD, NLRP1, PDE4D, LIPG, CHRNA7, CCND1, SERPINH1, ESR1, FAS, IRAK1, FCN1, KIR2DL1, CASP1, ADORA1, KIR2DS2, CCL11, TLR2, IL23A, NFKBIL1, ITGB1, TLR8, HPSE, TNFAIP3, CASP2, IFI30, NAT1, IGF1R, FYN, APOH, JMJD1C, CYP1A1, ALCAM, MUC5AC, CTLA4, C3, GSTT1, CD74, CRHBP, ITGAL, FCN2, RET, HCK, PSMD9, HNF1A, OLR1, FKBP5, VEGFA, IL4, SIRT1, OSMR, TNFRSF11B, GSTP1, IL18R1, SCNN1A, CYP3A4, CD14, CCL7, FLG, KIR2DL5A, PTPN2, F5, TBXA2R, ABO, SERPINB2, CXCL5, DBP, HLA-C, CCL22, NR1I2, CDH1, TNFRSF13B, PAFAH1B1, TP63, F13B, HLA-A, REN, APPL1, IRS1, OXT, CD80, HHIP, PRKAA1, PPP1R13L, MIF, APOA5, RAC1, EDN1, CASP5, LIPF, IL4R, INSR, TLR5, CD68, SERPING1, GPC1, TIMP4, MGST1, SELPLG, PIK3CB, FGFR2, IGF1, PTGS2, ANGPT2, SH2B3, GPX1, MMP10, CFB, MSH2, ACE, LTC4S, RELA, MASP2, VWF, A2M, CCL1, GRAP2, CRP, C2, FGB, PIK3CD, IL18, AIRE, CX3CL1, RTKN2, CXCR1
Column: FSB2-34-11087-s003.xlsx-Sheet1-Inflammasome_n_785
Caption: We obtained 330 seed genes from Human GeneCards (http://www.genecards.org, accessed at Dec 27, 20**1**)  Supplementary Material  Click here for additional data file

Genes (181): CCR2, MMP8, FCN2, NFE2L2, EGF, GSTP1, PPARA, VCAM1, SFTPC, CRP, PPARGC1A, PPARD, IL13, HLA-A, NOS2, IL10RA, PTK2, JAK2, CCL8, CARD8, TERT, IRF3, IFNGR1, MMP3, TGFB2, IL6, MMP2, NR3C1, ATM, PTGS2, TLR7, TGFBR2, LDLR, TGFB3, CAV1, MMP1, KIR2DL3, DDX5, CCN2, GSTT1, F5, TBX21, IL4R, MUC1, PSMB8, PLAU, KRT8, APEX1, ABCB1, HLA-C, SMAD7, CTLA4, HRAS, NLRP3, NOX4, TLR2, PRSS2, CMA1, TNFRSF1A, IL1RN, MASP2, TNFRSF1B, IL12A, CHUK, MMP7, AKT1, CHI3L1, CDKN1A, CALR, EGFR, TLR9, KIR2DL2, DSP, AGTR1, HMOX1, IL23R, HLA-DPB1, IRF5, MMP13, TCF7L2, APOB, TSC2, TLR4, CTSB, SOD2, APOE, MERTK, CFTR, HFE, NOS3, IL12B, CCR3, FCGR2A, CXCL10, CALCR, ESR1, MTTP, IFNG, FAS, B4GALT1, TGFBR3, HSPA1B, IRAK1, KRAS, TFR2, OGG1, SFTPD, CCL11, TLR3, KRT18, STAT4, KIDINS220, HLA-B, TGFBR1, IL1R1, MPL, HP, ACVRL1, LTA, FASLG, AFP, PRSS1, AGT, XRCC1, SERPINA1, HLA-DPA1, CCL2, ADRB2, BRCA1, CXCL9, AGER, CYP3A4, TIMP2, GSTM3, CD14, CAV2, F2, ITGA2B, NOS1, TP53, COL1A1, VDR, MDM2, STAT1, NOD2, TNF, MUC5AC, TLR5, SPARC, ABL1, IL1B, PPARG, TOLLIP, ACE, ERCC2, IL1A, IL10, ENPP1, CCR5, HLA-DRB5, ALDH2, SLC26A9, HLA-DRB1, CTNNB1, IL4, BRAF, CXCL11, TIMP3, MMP9, MBL2, INS, VEGFA, AGTR2, TGFB1, STAT3, PTX3, TIMP1, PIK3CD, TF, ICAM1, SERPINE1
Column: FSB2-34-11087-s003.xlsx-Sheet1-Fibrosome_n_181
Caption: We obtained 330 seed genes from Human GeneCards (http://www.genecards.org, accessed at Dec 27, 20**1**)  Supplementary Material  Click here for additional data file

Genes (208): HP, DHFR, ITGA2B, CTLA4, PPARA, MGP, HABP2, ABCA1, HTR2A, PLAU, PROS1, APC, FADS1, EGFR, PCSK9, FLT3, VDR, HBB, ITGB3, SERPINA10, VEGFA, LPA, FGA, ADAMTS1, PROCR, FCGR2A, SERPINC1, HLA-DPB1, GGCX, APOB, F11, SELE, PON1, HRG, HLA-A, KIT, F8, IL10, TNFRSF1A, PGR, FGG, LDLR, CYP2C9, THBS1, CALM1, LIPG, NR1H3, SH2B3, TP53, EDEM2, CCL11, ABO, IL13, TLR4, NQO1, APOA2, SIRT1, ITGB2, OGG1, CXCL12, LIPC, ADRB3, TNF, COX8A, PTGS2, C3, IL5, NFE2L2, LCAT, THBD, APOE, CPB2, LTA, F2RL2, ITGA2, APOH, IL17RC, MTTP, TLR9, SELP, SREBF2, ADAMTS13, NFKB1, PPARG, F7, VTN, OLR1, CCL5, CETP, CTSG, F12, PF4, ADRB2, LPL, FGB, P2RY12, IL5RA, GP6, PROC, ICAM1, F3, MTRR, BDKRB2, F2RL3, GP1BA, XRCC1, TUBB1, VCAM1, LRP1, F2, MMP1, PTPN22, F13B, HLA-E, CDKN2A, AHCY, KLKB1, SELPLG, SERPINA5, IL6, EZH2, CCR5, MTR, HMOX1, IL6R, APOA5, ENPEP, PON2, SELL, HSPA1A, F10, MMP9, ASXL1, IL1RN, GAS6, TLR2, FTO, FCGR3A, CYP2C19, F5, CYP3A4, CD36, CALU, VWF, CCR2, ABCB1, AGT, NOS2, PARP1, REN, SERPINA1, IL4R, NPM1, MPL, USF1, CFH, MMP12, IL4, CYP2B6, VHL, TGFB1, ESR2, IRF1, TAF1, CD14, CBL, TIMP2, F13A1, TNFRSF1B, F9, ACE, COMT, CCL2, TFPI, PLAT, ITGA3, MBL2, IL1A, KNG1, NOS3, IL1R1, MMP3, KRAS, AGTR1, IFNG, JAK2, CRP, SLC6A4, IL1B, IRF5, MMP2, PROZ, HSPA1B, APOC2, ESR1, SCARB1, PLG, MMP7, WT1, F2R, SERPINE1, APOA1, SERPINF2, APOC1, CALR, HLA-B, C5, THBS2
Column: FSB2-34-11087-s003.xlsx-Sheet1-Thrombosome_n_208
Caption: We obtained 330 seed genes from Human GeneCards (http://www.genecards.org, accessed at Dec 27, 20**1**)  Supplementary Material  Click here for additional data file

Paper: PMC7497212
